Source: Rummagene, which extracts columns of genes from supplementary tables. Genes are given as human symbols even where the study used another organism, and not in the table's order.

Genes (5): RUNX2, GDF10, BGLAP, PHLDA1, GAPDH
Column: mmc1.pdf-0-Target

Paper: PMC11541827
